Paper: PMC10929020
Source: Rummagene, which extracts columns of genes from supplementary tables. Genes are given as human symbols even where the study used another organism, and not in the table's order.

Column: Table_7.xlsx-R_and_P_value-Unnamed_1
Genes (148): ADORA2A B2M BTLA BTNL2 CCL1 CCL11 CCL13 CCL14 CCL15 CCL16 CCL17 CCL18 CCL19 CCL2 CCL20 CCL21 CCL22 CCL23 CCL24 CCL25 CCL26 CCL27 CCL28 CCL3 CCL4 CCL5 CCL7 CCL8 CCR1 CCR10 CCR2 CCR3 CCR4 CCR5 CCR6 CCR7 CCR8 CCR9 CD160 CD244 CD27 CD274 CD276 CD28 CD40 CD40LG CD48 CD70 CD80 CD86 CD96 CSF1R CTLA4 CX3CL1 CX3CR1 CXCL1 CXCL10 CXCL11 CXCL12 CXCL13 CXCL14 CXCL16 CXCL17 CXCL2 CXCL3 CXCL5 CXCL6 CXCL8 CXCL9 CXCR1 CXCR2 CXCR3 CXCR4 CXCR5 CXCR6 ENTPD1 HAVCR2 HHLA2 HLA-A HLA-B HLA-C HLA-DMA HLA-DMB HLA-DOA HLA-DOB HLA-DPA1 HLA-DPB1 HLA-DQA1 HLA-DQA2 HLA-DQB1 HLA-DRA HLA-DRB1 HLA-E HLA-F HLA-G ICOS ICOSLG IDO1 IL10 IL10RB IL2RA IL6 IL6R KDR KIR2DL1 KIR2DL3 KLRC1 KLRK1 LAG3 LGALS9 LTA MICB NECTIN2 NT5E PDCD1 PDCD1LG2 PVR RAET1E STING1 TAP1 TAP2 TAPBP TGFB1 TGFBR1 TIGIT TMIGD2 TNFRSF13B TNFRSF13C TNFRSF14 TNFRSF17 TNFRSF18 TNFRSF25 TNFRSF4 TNFRSF8 TNFRSF9 TNFSF13 TNFSF13B TNFSF14 TNFSF15 TNFSF18 TNFSF4 TNFSF9 ULBP1 VSIR VTCN1 XCL1 XCL2 XCR1

Column: Table_9.xlsx-stat_4-Unnamed_1
Genes (60): ADORA2A ARG1 BTLA BTN3A1 BTN3A2 CCL5 CD27 CD274 CD276 CD28 CD40 CD40LG CD70 CD80 CTLA4 CX3CL1 CXCL10 CXCL9 EDNRB ENTPD1 GZMA HAVCR2 HMGB1 ICAM1 ICOS ICOSLG IDO1 IFNA1 IFNA2 IFNG IL10 IL12A IL13 IL1A IL1B IL2 IL2RA IL4 ITGB2 KIR2DL1 KIR2DL3 LAG3 PDCD1 PRF1 SELP SLAMF7 TGFB1 TIGIT TLR4 TNF TNFRSF14 TNFRSF18 TNFRSF4 TNFRSF9 TNFSF4 TNFSF9 VEGFA VEGFB VSIR VTCN1
